Paper: PMC11368696
Gene lists read by software from the paper's tables and supplementary files (Rummagene). Names were converted to human gene symbols, whatever the organism studied; row order is not kept.

Column: mmc1.pdf-2-Gene; mmc2.pdf-7-Gene
Genes (5): KLF6 GAPDH SOX11 GAP43 POU4F2
